Paper: PMC11137419
Gene lists read by software from the paper's tables and supplementary files (Rummagene). Names were converted to human gene symbols, whatever the organism studied; row order is not kept.

Column: main.nxml-Table_8-Person
Genes (4): EXOSC2, EXOSC8, EXOSC9, EXOSC10

Column: main.nxml-Table_9-Person
Genes (4): ATP6V0A1, EXOSC2, EXOSC10, EXOSC9

Column: main.nxml-Table_10-Unnamed_0; main.nxml-Table_11-x
Genes (3): EXOSC10, EXOSC9, EXOSC2
